Paper: PMC6839440
Gene lists read by software from the paper's tables and supplementary files (Rummagene). Names were converted to human gene symbols, whatever the organism studied; row order is not kept.

Column: JMSS-9-211.nxml--LPF
Caption: These criteria are averaged over the 500 above-mentioned images and displayed in **Table 2**  Average segmentation results for nine different filtersAccuracyF1F2F3F4F5F6F7F8[13]
Genes (6): F8, F2, ATP5PF, F3, F5, F7
